Paper: PMC13595522
Gene lists read by software from the paper's tables and supplementary files (Rummagene). Names were converted to human gene symbols, whatever the organism studied; row order is not kept.

Column: 12951_2026_4764_MOESM1_ESM.xlsx-Fig_6b-Unnamed_0; 12951_2026_4764_MOESM1_ESM.xlsx-Fig_6c-Unnamed_0
Genes (6): FBXW7 FOXO1 IL6ST PRDM1 RHOB SP3

Column: 12951_2026_4764_MOESM3_ESM.docx-0-Primer
Genes (8): FBXW7 FOXO1 GAPDH IL6 IL6ST PRDM1 RHOB SP3
